Paper: PMC7374197
Gene lists read by software from the paper's tables and supplementary files (Rummagene). Names were converted to human gene symbols, whatever the organism studied; row order is not kept.

Column: 41416_2020_Article_893.nxml--Biomarker
Caption: Results of protein biomarker quantification in non-invasively collected CM samples are presented in Table **2**  Comparison of tested colorectal mucus biomarker performance for CRC detection vs. groups of asymptomatic healthy volunteers (controls) and patients with abdominal symptoms (based upon ROC curve analysis)HaemoglobinCRPTIMP1M2-PKMMP9PADI4EGFRCalprotectinEDN
Genes (6): CRP EGFR MMP9 PADI4 RNASE2 TIMP1
